Source: Rummagene, which extracts columns of genes from supplementary tables. Genes are given as human symbols even where the study used another organism, and not in the table's order.

Genes (15): ACTA2 FBN1 FOXE3 LOX MAT2A MYH11 MYLK PRKG1 SMAD2 SMAD3 SMAD4 TGFB2 TGFB3 TGFBR1 TGFBR2
Column: acs-12-03-159.pdf-2-Table_1_Genes_implicated_in_heritable_thoracic_aortic_disease

Paper: PMC10248918
